Paper: PMC5747455
Source: Rummagene, which extracts columns of genes from supplementary tables. Genes are given as human symbols even where the study used another organism, and not in the table's order.

Column: pone.0190445.s002.xlsx-P10_P21_targets-Predicted_and_experimentally_validated_targets_of_miRNAs_modulated_at_P10_and_P21
Caption: of our deregulated miRNAs, with 2 experimentally validated targets including CTHRC1 (Table 2 and **S2 Table**)  Predicted and experimentally validated targets of miRNAs modulated at P10 and P21.(XLSX)  Click here for additional data file
Genes (16): CTHRC1 CNTN3 GAP43 PPARA CAPRIN1 PDIA5 CPA3 MSTN ACSL1 IL1A ACTN2 NOD1 SPOCK3 MATN2 SNAP25 PCDH20

Column: pone.0190445.s002.xlsx-P10_P21_targets-Unnamed_4
Genes (154): PNPLA2 DSC2 RAB11FIP2 CCDC43 NXT1 M6PR ITGA2 EGLN3 MLXIP PYCR1 CREG2 CYB561 UNC119B NEO1 SPAG9 ACVR1C MEX3A TESK2 EPHA5 RASSF6 IFNGR2 CD79B TRIM9 ANKRD50 IKZF5 SLC7A6 TUB RASL12 LPIN2 STC2 CCDC120 TRPC4AP KLRK1 MECOM XPOT ZFHX4 ISL1 SHC3 CNTN4 RASA2 MSI1 AP1S2 PHF20L1 PXYLP1 MAGI2 ID4 NCOR2 HK2 SH3BGR CHERP SFMBT2 IPO5 IFNG GALNT13 RFX4 HECTD1 CTNND1 GLTP SLC17A2 NTRK3 DGCR2 SYN2 IL22RA2 LATS2 CALCA SNX6 R3HDM2 ETNK1 SGIP1 MUC13 POP1 RBP1 TMCC1 GPT2 DLG5 ABCA12 PCDHA2 TNFSF9 ELAVL2 AMER2 MAP3K11 MAP3K9 SEMA6D HRAS DUSP8 SLC36A2 SENP1 SMPD3 LRRC17 GFRA1 SMARCA5 LYL1 NEUROD4 CADM3 FRMD4A GNB5 JRKL ABHD4 CRLF3 EBF2 SLITRK5 PGF SPRY3 ST8SIA1 GLCE AP3D1 BMP3 PSD2 RNF43 MCC SLC35F1 FGD6 ADRA2B HDAC7 SGPP1 ARHGEF5 SHISA6 EYA4 KCNIP1 SLC22A23 ACKR4 STOX2 LENEP SLC13A1 AGTR2 ZNF629 PCDHA4 DSCC1 POU5F1 PDE4A CEP120 MLLT6 BCL2L11 HIPK2 BCAT1 PROK2 SLC26A9 FAM161A RHD CR2 MTHFD1L PLAGL1 CIB2 HAS2 E2F3 CLDN18 PNMA1 PLPPR1 MPP2 PPTC7 MTMR4 MICU3 FGF23 EFEMP2
